Source: Rummagene, which extracts columns of genes from supplementary tables. Genes are given as human symbols even where the study used another organism, and not in the table's order.

Genes (8): CD14 CXCL8 CX3CR1 CCL2 IL10 CCR2 CD163 IL1B
Column: pai-6-001.nxml--Gene_Symbol
Caption: of interest, which included monocyte surface molecules and secreted factors [28]. As shown in **Table 6**  Fold change in monocyte genes of a priori interest following 6 and 12 weeks of atorvastatin treatmentFCGR3A (CD16)FCGR3B (CD16)CD163CCR2F3 (TF)CX3CR1CD14CCL2CXCL9 (MIG)CXCL10 (IP10)IL1BIL8IL10

Paper: PMC8382234
